Paper: PMC6250666
Gene lists read by software from the paper's tables and supplementary files (Rummagene). Names were converted to human gene symbols, whatever the organism studied; row order is not kept.

Column: 41467_2018_7260_MOESM8_ESM.xlsx-Sheet1-Unnamed_7
Caption: Supplementary Data 6
Genes (22): CHMP1A HLA-DQA2 TFDP2 ASAH2B SPIRE2 DNLZ HLA-DRB5 DPEP1 SAT2 CHP1 CASP9 CFHR1 HLA-DQB1 PLG SDCCAG8 MUC1 HLA-DQA1 PGAP3 HLA-DRB1 CST9 HLA-DQB2 RNF152

Column: 41467_2018_7260_MOESM8_ESM.xlsx-Sheet1-Unnamed_8
Caption: Supplementary Data 6
Genes (23): HLA-DQB2 SPIRE2 MUC1 DNLZ DACH1 SDCCAG8 CHMP1A HLA-DQA2 PGAP3 DPEP1 HLA-DRB1 HLA-DQB1 RNF152 TFDP2 CFHR1 HLA-DQA1 ASAH2B CASP9 CHP1 HLA-DRB5 PLG SAT2 CST9

Column: 41467_2018_7260_MOESM12_ESM.xlsx-Sheet1-Unnamed_2
Caption: Supplementary Data 10
Genes (282): PPT2 EFEMP2 AP5B1 STX1B GATM UBR5 SLC50A1 F12 LY6G6C IDI2 ATRAID XPC GPN1 PDCD5 CTSK ZNF391 SLC28A2 DNLZ NFKB1 TBX2 RPS18 CTSS CD68 PIGU SKIL NUDT19 GCKR UQCC1 RNF152 FAM47E EIF6 DACH1 MXD3 RNF5 ADAMTSL4 FANCA FDPS HLA-C KBTBD2 GBA1 ARHGEF25 HCN3 CLIC1 GOLPH3L RELA MANBA ITGB6 ZNF184 CFHR4 ATXN7L2 MED24 CHP1 MAP1LC3A AFG2B CFHR1 CEP89 GABPB2 CHMP1A TAP2 TNFSF12 SDCCAG8 STBD1 PDILT BDH2 HLA-DQB2 BTNL2 UBE2D3 MSTO1 PHYKPL EFNA1 COL11A2 PLG DBNDD1 MAP3K11 ERBB2 ACCS GABBR1 CARD9 VPS9D1 CST6 ENTREP3 TSBP1 FGFR4 TRPC4AP BNIPL MTX1 SYPL2 EXT2 WDR87 HLA-DOB EIF1AD SNX32 SLC7A9 SLC44A4 SLC22A3 GSS LY6G5C ENTR1 TRIM40 CTSW TSPAN9 COXFA4L3 SLC25A34 TAP1 PIP5K1B FAAP24 CHAC1 AGMAT B3GALT4 SEMA6C HSD3B7 SKIC2 OIP5 ACSS2 ITCH LRRC34 DEF8 PSD4 RSBN1L DUOX1 ANKRD27 PPP1R11 TFDP2 PRRT1 PNMT AGER SORT1 PMPCA FNDC4 ZNF668 THBS3 WNT7A NAT8 LTK HLA-F SPATA33 ITGAM RIT1 SEC16A PLA2R1 ATP6V1G2 UBE2Q2 NCOA6 APOM SHF PRSS53 ANXA9 ITGAX HLA-DMB APOL1 PBX2 VEGFA PLEKHM2 TRIM31 RNASEH2C ALDH2 PSMB9 CCHCR1 SLC47A1 DPEP1 NFATC1 KAT5 ASAH2B TDRD12 ZNF607 LYRM1 WDR72 TMEM60 ASAH2 ASCC2 MSH5 SLC22A2 MAN2C1 HSD17B8 TP53INP2 TPRKB SAT2 HLA-DQA1 ADARB2 HORMAD1 ATF6B NOTCH4 SLC39A7 CISD2 NRBP1 ARNT MICA INPP5E SLC5A6 TMEM9 GGT7 CCDC77 RGS14 PCNX3 SIPA1 PYDC1 POLR1H ST6GAL1 LTBP3 LY75 HLA-DMA CCDC158 BCKDK SACK1C PPM1G CERS2 CFAP119 HLA-DRB5 C4A MYBPHL ALMS1 CST9 RNF39 CEP170 WTAP DNAJC16 TCF25 C4B SNAPC4 R3HDM2 PTPN12 UQCR10 PSMB8 MYH7B FLOT1 AMIGO1 LY6G5B KRTCAP3 CLDN11 OVOL1 STX4 GPANK1 CDK10 SNX17 MICB PGAP3 MPIG6B DRC4 HLA-DRA HLA-DRB1 PROCR KNSTRN CYB561D1 NIPSNAP1 STARD3 SPIRE2 RTF1 CST3 CYP21A2 GPSM1 ZFP57 NDUFAF1 PABIR1 APOL4 PPP1R1B MUC1 CHRNB1 CFHR3 BTN3A2 FBXL20 HLA-G BTN2A1 SHBG HLA-DQB1 CASP9 PAX8 PSMA5 VKORC1 NUSAP1 HLA-DQA2 KAT8 SLC6A13 MTMR3 EDEM2 CPNE7 HLA-A BAG6 SPATA2L TNFSF13 WDR37 ZBTB41 C2

Column: 41467_2018_7260_MOESM12_ESM.xlsx-Sheet1-Unnamed_3
Caption: Supplementary Data 10
Genes (284): ALMS1 STX1B TMEM60 SHBG ZNF607 SLC6A13 ASAH2B INPP5E RGS14 RELA C2 RNF39 DRC4 CDK10 SLC39A7 EFNA1 DPEP1 CERS2 ST6GAL1 ZNF668 UQCR10 MAN2C1 PPM1G VKORC1 SLC47A1 NCOA6 PLA2R1 TCF25 DBNDD1 BDH2 CISD2 SIPA1 RIT1 C4A PRRT1 IDI2 SLC28A2 NUDT19 BCKDK ZNF391 PLG ERBB2 TMEM9 CASP9 ITGAX LY6G6C PROCR CTSS DUOX1 NFATC1 XPC SPATA2L STX4 SLC50A1 CST3 HORMAD1 WTAP CFHR3 TRIM31 EFEMP2 RNASEH2C LY6G5C BAG6 EIF6 FAAP24 CFHR1 COXFA4L3 MTX1 CTSK HSD3B7 CYB561D1 EXT2 RTF1 SACK1C WDR72 FBXL20 ARNT ASCC2 STARD3 UBE2Q2 CHP1 RSBN1L PABIR1 PIP5K1B PRSS53 ZNF184 APOM C4B HLA-DQB2 KAT8 HSD17B8 BTN3A2 MUC1 ATP6V1G2 ENTR1 PHYKPL MYBPHL OVOL1 RNF152 SEMA6C SPATA33 LY75 AMIGO1 EDEM2 DNAJC16 SLC44A4 PDCD5 GABPB2 PYDC1 FDPS R3HDM2 RNF5 ATRAID SPIRE2 NRBP1 PSMA5 ARHGEF25 NIPSNAP1 DNLZ TBX2 SDCCAG8 MPIG6B ITCH PSMB8 HLA-DQB1 VEGFA GPN1 FLOT1 SORT1 FANCA PMPCA LY6G5B CST9 SLC22A2 ADAMTSL4 SAT2 WNT7A TSPAN9 ITGAM PSD4 TAP2 DEF8 SKIL PPP1R11 MXD3 HCN3 MSH5 CEP170 NUSAP1 WDR37 ZFP57 AGMAT HLA-DOB ATXN7L2 ATF6B CARD9 ITGB6 MAP3K11 LTK MTMR3 RPS18 GCKR TFDP2 OIP5 CD68 NDUFAF1 TSBP1 HLA-DRB1 HLA-DQA1 GABBR1 CCDC77 ASAH2 MAP1LC3A HLA-F BTN2A1 GPSM1 HFE CYP21A2 MSTO1 HLA-DRA BTNL2 MICB B3GALT4 MED24 FGFR4 ENTREP3 NAT8 PCNX3 NFKB1 KBTBD2 SNX32 THBS3 SKIC2 PDILT LRRC34 GSS PLEKHM2 STBD1 HLA-G TRPC4AP KRTCAP3 SNX17 TAP1 CTSW AP5B1 PBX2 MANBA AGER ZBTB41 EIF1AD HLA-DQA2 SNAPC4 PPP1R1B ALDH2 SEC16A HLA-DMB CST6 FNDC4 CFAP119 PNMT CCHCR1 PAX8 GATM GGT7 CCDC158 KAT5 DACH1 PGAP3 FAM47E TP53INP2 WDR87 MICA CEP89 CHRNB1 UBR5 TNFSF13 MRPS21 APOL1 ACCS SYPL2 TDRD12 PPT2 ANKRD27 SLC22A3 HLA-DRB5 ACSS2 CLIC1 APOL4 TRIM40 GPANK1 NOTCH4 CHMP1A SLC5A6 ADARB2 TNFSF12 HLA-DMA GOLPH3L UQCC1 CFHR4 PIGU SLC25A34 LTBP3 UBE2D3 HLA-C MYH7B POLR1H PSMB9 CLDN11 PTPN12 CPNE7 SLC7A9 ANXA9 CHAC1 F12 BNIPL COL11A2 LYRM1 TPRKB GBA1 VPS9D1 KNSTRN HLA-A SHF AFG2B

Column: 41467_2018_7260_MOESM17_ESM.xlsx-Sheet1-Unnamed_8
Caption: Supplementary Data 15
Genes (23): CPS1 WDR87 C9 ITGAM GATM PSMB8 INHBC ITGAX APOL2 MANBA SNAPC4 NAT8 CACNA1S EYA4 CARD9 CST3 APOL1 GCKR CERS2 WDR72 TBX2 SLC7A9 CUBN

Column: 41467_2018_7260_MOESM17_ESM.xlsx-Sheet1-Unnamed_10
Caption: Supplementary Data 15
Genes (62): SORT1 INHBC SPATA33 WDR37 MTMR3 ITGAM PAX8 PABIR1 GNAS APOL2 SNAPC4 CHMP1A MPDU1 CDK12 RSBN1L CST9 EIF4A1 CERS2 DNAJC16 PSMA5 MUC1 A1CF VAV3 CDK10 APOL1 TAP1 SDCCAG8 SKIL ITGAX CPS1 CASP9 MTX1 ACCS AGMAT BCAS3 SYPL2 ALMS1 FXR2 ENTR1 CEP89 GCKR JAG1 FAAP24 CFH RSPO3 R3HDM2 UMOD CARD9 SLC47A1 SLC7A9 GATM EYA4 TBX2 HLA-DQA1 ANXA9 CST3 C9 MANBA CYB561D1 ZNF391 SLC22A2 XKR5

Column: 41467_2018_7260_MOESM14_ESM.xlsx-Sheet1-Unnamed_2
Caption: Supplementary Data 12
Genes (148): REXO5 APOL1 MCPH1 TMEM176B RHOBTB2 SLC25A26 ETV5 SLC25A37 STC1 CHMP7 ADAM28 C1QL3 CRYGS TST LYG1 PHOSPHO2 NAP1L4 THUMPD1 TNFRSF10B ATG9B ST6GAL1 L3MBTL4 PEBP4 HMOX1 EPG5 CIRSR ENTPD4 GP2 IGF2BP2 CDKN1C MAP3K13 FYB1 HACD1 KCNQ1 KIAA0408 UBR3 MITD1 APOL3 GIMAP5 OSMR CD81 ECHDC1 ZNF195 AFF3 RAPGEF4 PLBD1 ARL14EP MRPL23 LOXL2 AGPAT5 TMEM41A SENP2 HAUS1 C1QTNF6 RASD2 APOL2 ABCF2 CENPW RBFOX2 TSPAN32 ASTN2 MB XRCC2 RFC4 ADIPOQ CARS1 RSU1 C2orf15 WDR86 RAC2 SP3 TSGA10 NUB1 BCL6 LSP1 MCM5 MAP3K20 IFT27 DNAJC24 LDAF1 TOM1 RNF146 TRIM32 TBCCD1 STAM CDCA7 PHLDA2 APOL6 SLC67A1 PRKAG2 TRDMT1 MPST PPM1D REV1 MYH9 CYTH4 TXN2 LIPT1 IGF2 NKX3-1 EEIG2 TNNT3 TNFRSF10A GPR155 TNNI2 ZBTB14 EIF3D KMT2C FOXRED2 CDK5 APPBP2 IQCK EHHADH OSBPL5 H2AJ DNAJB11 ARK2N NCF4 SCRN3 TNFRSF10C SETBP1 CHRNA10 PSTPIP2 GALNT11 GPRC5B BCAS3 TNFRSF10D VIM KNOP1 NOSTRIN TRA2B ASIC3 VPS35L ERI2 TBX2 AGAP3 KBTBD8 ANGPT2 EIF4A2 TMEM176A RHEB KCTD17 R3HCC1 EPB41L3 TSSC4 INTS2 APOL4 OLA1

Column: 41467_2018_7260_MOESM14_ESM.xlsx-Sheet1-Unnamed_3
Caption: Supplementary Data 12
Genes (146): PLBD1 SCRN3 RASD2 ERI2 IFT27 VPS35L HAUS1 TOM1 EHHADH WDR86 ARL14EP AGAP3 CARS1 ADIPOQ KMT2C HACD1 TNFRSF10D HMOX1 SLC67A1 CENPW RFC4 TSGA10 LYG1 MB KIAA0408 SETBP1 NAP1L4 TMEM176B ANGPT2 TNNI2 RNF146 TRA2B MYH9 ABCF2 CRYGS UBR3 KNOP1 SENP2 INTS2 ZNF195 RSU1 TSPAN32 PEBP4 MCPH1 ATG9B VIM TBX2 MAP3K13 MRPL23 IQCK SLC25A37 ZBTB14 STC1 TNFRSF10C TST EEIG2 ENTPD4 XRCC2 PSTPIP2 ASTN2 C1QL3 PRKAG2 IGF2BP2 ARK2N FYB1 L3MBTL4 CYTH4 H2AJ AGPAT5 EPB41L3 OSMR NUB1 BCAS3 NCF4 LIPT1 DNAJC24 BCL6 APOL6 CIRSR ADAM28 TMEM41A APOL1 KCTD17 CD81 TRIM32 APOL4 GALNT11 GP2 CDKN1C PHOSPHO2 CHRNA10 ST6GAL1 RHEB ASIC3 GPR155 TMEM176A IGF2 MPST SP3 C1QTNF6 CDK5 TNFRSF10B CDCA7 KBTBD8 RAC2 EIF3D EIF4A2 APOL2 RHOBTB2 SLC25A26 CHMP7 TSSC4 PPM1D ECHDC1 DNAJB11 APOL3 FOXRED2 APPBP2 TNFRSF10A PHLDA2 THUMPD1 REV1 GIMAP5 C2orf15 R3HCC1 GPRC5B LOXL2 EPG5 STAM RBFOX2 TXN2 MCM5 NOSTRIN OSBPL5 MITD1 LSP1 TBCCD1 TNNT3 KCNQ1 AFF3 ETV5 RAPGEF4 TRDMT1 NKX3-1 OLA1 LDAF1

Column: 41467_2018_7260_MOESM16_ESM.xlsx-Sheet1-Unnamed_11
Caption: Supplementary Data14
Genes (7): CACNA1S CARD9 CPS1 APOL1 CUBN GCKR ITGAX

Column: 41467_2018_7260_MOESM16_ESM.xlsx-Sheet1-Unnamed_13
Caption: Supplementary Data14
Genes (18): PSMB8 CERS2 EYA4 NAT8 MANBA SNAPC4 APOL2 SLC7A9 WDR72 ITGAX GATM CUBN CST3 TBX2 INHBC C9 APOL1 WDR87

Column: 41467_2018_7260_MOESM16_ESM.xlsx-Sheet1-Unnamed_15
Caption: Supplementary Data14
Genes (13): TBX2 CARD9 ACCS HLA-DQA1 JAG1 GCKR A1CF SLC22A2 BCAS3 MPDU1 SLC47A1 CPS1 ITGAX

Column: 41467_2018_7260_MOESM6_ESM.xlsx-Sheet1-Unnamed_2; 41467_2018_7260_MOESM6_ESM.xlsx-Sheet1-Unnamed_3
Caption: Supplementary Data 4
Genes (27): TFDP2 HLA-DQA1 HLA-DRB1 SAT2 ACCS ZNF391 AFG2B ASAH2B DPEP1 HLA-DQB2 CFHR1 CHP1 PLG HLA-DRB5 MUC1 CST9 RGS14 RNF152 SDCCAG8 PGAP3 CHMP1A DNLZ CASP9 SPIRE2 DACH1 HLA-DQB1 HLA-DQA2

Column: 41467_2018_7260_MOESM10_ESM.xlsx-Sheet1-Unnamed_1; 41467_2018_7260_MOESM11_ESM.xlsx-Sheet1-Unnamed_1
Caption: Supplementary Data 8
Genes (26): AFG2B RGS14 HLA-DQB2 CASP9 CHP1 ACCS HLA-DRB1 ZNF391 RNF152 HLA-DQA2 PGAP3 DACH1 DNLZ HLA-DQA1 SAT2 PLG MUC1 CFHR1 DPEP1 TFDP2 CHMP1A CST9 SPIRE2 HLA-DRB5 SDCCAG8 HLA-DQB1

Column: 41467_2018_7260_MOESM9_ESM.xlsx-Sheet1-Unnamed_1
Caption: Supplementary Data 7
Genes (14): HLA-DRB5 PLG HLA-DQA1 DPEP1 HLA-DQA2 CHP1 DACH1 SAT2 HLA-DQB1 HLA-DQB2 HLA-DRB1 MUC1 RNF152 TFDP2

Column: 41467_2018_7260_MOESM4_ESM.xlsx-Sheet1-Unnamed_1
Caption: Supplementary Data 2
Genes (72): KNG1 SLC7A9 CLEC18B UGT2A1 KMO GGT1 PANK1 CLEC18A FMO1 MYOM3 CTXN3 SLC10A2 SLC6A18 MCCD1 OTOGL KCNJ16 FXYD2 PM20D1 UGT2B7 AGXT2 CCDC198 LYG1 KCNJ1 DNMT3L VEPH1 SFXN2 SMIM24 SLC30A2 FXYD4 OR2T10 CYP4F2 DMGDH CRYAA LGSN MRO PROZ CLCNKA SLC22A24 TRIM6 GPC5 GLYATL1 CALCR KLHDC7A DCXR TMEM207 MYO3B ALDH4A1 DHDH OGDHL FXYD6-FXYD2 FMO4 CLNK ACSM2A HAVCR1 RNF212B DEFB1 CRYM SLC22A12 BICDL1 SLC16A9 UGT2A3 DPEP1 SLC23A3 GGH RHBG RALYL CYP4A22 CLEC18C CLCNKB AOX1 GSTA1 RNF152

Column: 41467_2018_7260_MOESM18_ESM.xlsx-Sheet1-Unnamed_1
Caption: Supplementary Data 16
Genes (5): TFDP2 SPIRE2 ACCS MUC1 CASP9
